Source: Rummagene, which extracts columns of genes from supplementary tables. Genes are given as human symbols even where the study used another organism, and not in the table's order.

Genes (24): SHISA9, MTMR3, SCNN1G, THNSL1, BCL2, RBP1, TRIM36, GXYLT2, KHNYN, RUNX3, CCN1, SLC26A7, ZSCAN31, ATP1A3, VASH2, LYPD5, FAM111A, PSPN, BTD, MAS1, PDE1C, PRR27, CREG2, FBXW8
Column: deae237_supplementary_table_s1.pdf-0-Ensemble_gene_ID; deae237_supplementary_table_s1.pdf-0-Gene_name

Genes (10): FAM228B, PCDHAC1, KRT4, GPR63, AQP6, CRISPLD1, ZSCAN12, AKAP5, ZNF10, NREP
Column: deae237_supplementary_table_s1.pdf-1-Ensemble_gene_ID; deae237_supplementary_table_s1.pdf-1-Gene_name

Paper: PMC11629973
